Paper: PMC6107889
Source: Rummagene, which extracts columns of genes from supplementary tables. Genes are given as human symbols even where the study used another organism, and not in the table's order.

Column: main.nxml--Target_gene
Caption: reverse primers, and HLA-C PCR used HLA-C-Exon 2 forward and HLA-C-Exon 3 reverse primers (**Table 1**)  Oligonucleotides used in this studyF13A1HLA-AHLA-BHLA-CDPB1DRB1
Genes (5): F13A1, HLA-A, HLA-B, HLA-C, HLA-DPB1
